Source: Rummagene, which extracts columns of genes from supplementary tables. Genes are given as human symbols even where the study used another organism, and not in the table's order.

Genes (6): MLKL RIPK3 GAPDH CXCL2 ICAM1 TNF
Column: ADVS-12-e03325-s001.docx-1-GENE

Paper: PMC12412576
